Paper: PMC12249348
Gene lists read by software from the paper's tables and supplementary files (Rummagene). Names were converted to human gene symbols, whatever the organism studied; row order is not kept.

Column: animals-15-01932.nxml-Table_1-Gene_Name
Genes (10): GLUL CYP2J2 RPL32 CYP1A1 GADL1 PRMT1 TYR CANX DMGDH VCP
